Paper: PMC8284875
Source: Rummagene, which extracts columns of genes from supplementary tables. Genes are given as human symbols even where the study used another organism, and not in the table's order.

Column: v1.xml-TABLE_1-Target
Genes (5): PTPN11, SLC1A3, SNAP25, STAT3, TAS1R3
